Paper: PMC8011138
Gene lists read by software from the paper's tables and supplementary files (Rummagene). Names were converted to human gene symbols, whatever the organism studied; row order is not kept.

Column: 12859_2021_Article_4095.nxml--Gene_symble
Caption: subnetwork 1 were applied to construct the prognostic model, while three genes in subnetwork **2**  Information of prognosis modelCDKN3ZWINTNUSAP1DLGAP5HMMRKIF20A
Genes (6): NUSAP1, ZWINT, CDKN3, KIF20A, DLGAP5, HMMR
